Paper: PMC4348417
Source: Rummagene, which extracts columns of genes from supplementary tables. Genes are given as human symbols even where the study used another organism, and not in the table's order.

Column: pone.0117963.s005.pdf-0-Unnamed_0
Caption: MAM during SenV (S1A Fig.) or HCV (S1B Fig.) as compared to mock-treated cells (**S3 Table**)  List of proteins identified by proteomics analysis that are upregulated or downregulated in the MAM during RNA virus infection.(PDF)  Click here for additional data file
Genes (41): FARP1, DYNC1LI1, ESD, DYNC1I2, ENAH, EZR, DMD, DNAJC1, DPP3, FADS1, EEF1B2, EPS8L2, EEF1A1, GAPDH, EIF5A, FGB, EPB41L5, F2, FERMT2, ERLIN1, FASN, ERO1A, EML4, FGG, EEF2, DNAJC2, ERLIN2, DNM2, FKBP11, EEF1G, DYNC1H1, DTNA, EPB41, CYP51A1, DYNLT1, EEF1D, EPCAM, DGAT1, DYNC1LI2, DPM1, GC

Column: pone.0117963.s005.pdf-0-HCV
Genes (40): DHX30, CDH2, CPT2, DAP3, CPD, COX5A, DDX21, CLGN, ECH1, NADK2, DAGLB, CCN2, EBP, DNAJC11, ELOVL1, MIA2, DHCR24, DNAJC13, CLDN1, EFTUD2, ATP6V0A1, DLAT, MCU, BCL2L13, CYB5R1, DHX9, B4GALT1, CANX, SLIRP, CYC1, ECE1, CHST13, DNAJC10, COL5A2, CCPG1, EHHADH, C1QBP, DLD, DSP, COX6B1

Column: pone.0117963.s005.pdf-0-Unnamed_2
Genes (41): GNA13, FAR1, FLNB, GNB4, DNAJC9, MOGS, DPM1, CORO1A, CTSD, FAM3C, CNP, HADHA, FH, DDOST, GOLGA5, CPT1A, DCBLD2, CPNE3, CYBRD1, GNB2, DAD1, GNPAT, GNAI1, GRPEL1, GBA1, EEA1, DYSF, CPNE2, EDIL3, ECHS1, COX7A2, GRN, COX5A, F3, FNDC3B, GNG12, FKBP8, DAP3, TECR, DNAJB11, DSG2

Column: pone.0117963.s005.pdf-0-SenV
Genes (41): GANAB, ERCC6L, H2BC11, H3C3, RMDN3, GNA12, EXOC3, ELAVL1, EIF4A3, G3BP1, H2AX, EEF1G, HNRNPM, HMGB3, HIP1, ARHGAP45, HMGB2, FUBP1, HMGB1, EEF1B2, EIF3F, GTF3C1, HNRNPUL2, GTF2I, FUBP3, H2AZ2, FBL, GLYR1, EEF1D, HMGA2, EEF1A1, HMGN1, RACK1, EPN2, HNRNPK, EZR, H4C8, FLOT1, H3C15, EXOC2, MACROH2A1

Column: pone.0117963.s005.pdf-1-Unnamed_0
Genes (39): RACK1, HDLBP, GCN1, IQGAP2, HSP90AB1, KIF21A, MYH14, MTHFD1, KANK4, HMGB3, MEGF9, KRT10, UFL1, MARCKSL1, HSP90B1, GNAL, MYH10, GNAI2, LMO7, GOLM1, H6PD, P3H1, MYO1D, HYOU1, ITIH2, GPI, HSPA5, HSP90AA1, KRT1, HSD17B2, ARHGAP45, KRT2, MTPN, HMGCS1, LMAN1, IQGAP1, GNAS, GNAQ, LNPK

Column: pone.0117963.s005.pdf-1-HCV
Genes (40): GLDC, FLVCR1, GSTK1, ENPP1, GOLIM4, GALNT2, FOXRED1, PIEZO1, GLTPD2, FLOT1, GLUD1, H4C8, GJA1, H1-4, MACROH2A1, HM13, FLOT2, H2AC18, GOT2, HMGCL, H1-5, HINT2, GLG1, GLS, GRHPR, ETFA, GFM1, ERMP1, GRPEL1, H2BC11, HNF4A, ETFB, H2AZ2, RMDN3, ESYT1, FN1, GPD2, HEATR1, FGFR4, GTF3C1

Column: pone.0117963.s005.pdf-1-Unnamed_2
Genes (37): LGMN, IER3IP1, MOXD1, HMOX1, UFL1, MEST, MGAT4B, ITM2C, HIBADH, EMC1, HSPA9, IGF2R, ICAM1, MDH2, JUP, MKKS, LONP1, ITGB4, HMOX2, HSPA13, JAGN1, HSPD1, KIRREL1, LRRC59, ITPR1, OCA2, HS2ST1, HLA-B, KRTCAP2, SRP9, ITGA5, HCCS, PPP1R18, LDLR, HSD17B4, LGALS8, MRC2

Column: pone.0117963.s005.pdf-1-SenV
Genes (38): KHSRP, MYADM, KANK2, NDUFA10, MBD3, POGLUT1, MDC1, SNU13, MSN, NUP210, NUMA1, AP5Z1, KIF18B, LRRC8E, MKI67, NUP214, MPRIP, LIMS1, LMNB1, LGALS3, LMNA, MYO1C, HSPA14, IFITM3, MGMT, NCAPD3, MYH10, KIF11, HNRNPLL, MAP1S, KAT7, MSH6, KIF4A, MYBBP1A, MYO5A, NDUFS8, NOLC1, NOC2L

Column: pone.0117963.s005.pdf-2-Unnamed_0
Genes (38): KRAS, PDS5A, PLCB1, SDF2L1, PDIA6, QDPR, RPS17, PROS1, PPP1CB, RPS16, PPFIA1, PHIP, RPL26, PRDX4, PDE8A, SLC27A2, RDX, RPS6KA3, PRDX1, PLS3, PRKAA1, PDIA3, PDLIM5, RPS2, PECAM1, RECQL, SEC31A, RCC2, PEBP1, NARS1, PHYH, PARP1, RPS3, PDIA4, PDLIM1, PLXND1, NFXL1, RPL13A

Column: pone.0117963.s005.pdf-2-HCV
Genes (41): MCCC2, IDH2, ITGA1, LRPPRC, ADGRL2, HSPA9, MDH2, HNRNPA0, HNRNPC, KIAA2013, HSD17B10, LMNA, LONP1, IDH3B, IL1RAP, LRPAP1, LMNB2, VWA8, ISOC2, LACTB, IDH3A, ITM2B, HNRNPD, HSPD1, MFN1, IGF2R, ITGAV, IARS2, MAN2A1, IMMT, HSPE1, HNRNPUL2, LRP1, LETM1, ME2, IKBIP, MAVS, MCCC1, LDLR, MFN2, LRRC8A

Column: pone.0117963.s005.pdf-2-Unnamed_2
Genes (41): MRPS30, PLOD1, PTRH2, PHB2, OAT, NAP1L1, ECI2, RAB1B, PPL, PPIF, NUP62, PTGFRN, PBXIP1, RAB18, PTTG1IP, NDUFS3, PLSCR1, PSAP, RAB3D, RPL36, NCAM2, PEX11B, RHOC, PI4K2A, OSBPL8, NRP2, PEX14, PARP14, PLAUR, PSEN1, RAB5C, RPL10A, MRPL10, PDP1, P4HA1, NDUFV2, NDUFS1, PRDX3, OAS1, PGRMC2, NFKB2

Column: pone.0117963.s005.pdf-2-SenV
Genes (40): RFC4, PARVA, PSIP1, PDIA6, PARP1, PXDN, POFUT1, PRKDC, PLPP2, RPS16, RAB32, RFC1, PDS5A, RIF1, PRPF8, RECQL, RFC5, RHOT1, PLCB3, PCBP2, ORC3, PSPC1, RPL39, RAB10, RCC2, RPS10, SAFB, PTBP1, RBM3, RBM14, RCC1, RSPRY1, RAI14, CAVIN1, PRKACA, SCRIB, RAD50, RAB5B, PPP2R1A, RPS12
